Paper: PMC10311498
Gene lists read by software from the paper's tables and supplementary files (Rummagene). Names were converted to human gene symbols, whatever the organism studied; row order is not kept.

Column: DataSheet1.docx-0-Table_S1_Primer_sequence_used_in_qPCR_detection
Caption: Click here for additional data file
Genes (5): LIF, MMP9, TIMP3, EGF, GAPDH
